Source: Rummagene, which extracts columns of genes from supplementary tables. Genes are given as human symbols even where the study used another organism, and not in the table's order.

Genes (327): APOC3 APOA4 OCRL HSF1 PLIN3 AMBP GK3 ITPK1 DUSP3 AASDHPPT KCTD5 ASL SIRT6 PHKA1 UCHL3 CCNB1 NIBAN1 GLRX3 USP14 BTF3 GNPNAT1 AOC3 AHSG TRAPPC3 PRKAG2 RPS23 SCAMP3 PNMA2 HBE1 IPO5 ANLN CKAP2 RABEP2 ITIH3 ELF1 METTL5 FZD8 ACBD6 POGK ADK CCDC85C NDUFS4 PAK2 CAMK1 CALR MTA3 NSFL1C JPT2 PALM2AKAP2 ARHGAP21 CDK16 RPL38 DNAJC3 LPP AMOTL1 UBE2N PAICS CTIF DLGAP4 CORO1A FIRRM XIAP VCL MAP3K20 CCS FKBP3 ANXA6 NFAT5 ZBED8 SHARPIN USP47 RPIA TYRO3 CDC42EP1 SUGT1 NUCKS1 PLEKHA2 C11orf68 POLB DLGAP5 HSP90B1 ZNHIT6 HAUS6 NTMT1 CENPP PBDC1 EEFSEC RAB30 CDR2 SEMA3C GSN HERC4 A2M UBE2V2 SH3GL1 MCM10 UBE2O SMTN NEDD8 TLK2 CDK17 RNF25 TSEN15 METTL26 SAA4 MAP2K3 IGBP1 PC CDCP1 C19orf33 BOD1 TTC9C OXSR1 TPST2 ANXA7 ADO ITIH2 ANGEL1 ABCA13 EPS8L2 PUS7 PREX2 SPIRE1 DRG1 AGFG1 ETF1 SEC23B MOCS2 DYNC1LI2 NMRAL1 PACSIN2 PDLIM5 PPP1R13L CBL CLEC16A NRBP1 GCLM ALB PZP OVCA2 MAN1A2 HSPA5 CLNS1A ADCK2 ARHGAP1 HGSNAT COASY ANKRD24 CFAP100 CAPN1 MAP3K4 UBE2M PDIA4 TCF20 PRUNE1 SRM EIF2B3 UBE2K CDAN1 AK6 METTL2B PPP2R2D UBAP2 IGLL5 NAP1L1 PJA2 INPP1 USP5 DHDDS DRC9 ZFP36L1 CP CAPN2 DNMT3A GABPB1 NAA10 RBIS ATF6 RLIG1 CNGA3 DPYSL3 PPP2R5D CEP164 RRM2 EIF4A1 UXT DOP1B UBE2F TBPL1 KIF3A CASP8AP2 CTU2 RAD51AP1 LIMD1 ANKRD49 TSLIG1 UBE2L3 MARCHF6 DMD CHD7 KHDC4 AK1 G6PD C3 CNN2 TF SDF2L1 TTC39A PAAF1 RPS10 RNH1 DAP SNX30 TSSK4 RABL6 UBE2S S100A11 OTUB1 CRELD2 TSSC4 UBE2R2 RTL6 NF2 L3MBTL3 LTF UBE2G1 GART TTC12 RPL36A ALG13 DDI2 ASPSCR1 NAGPA UBE2V1 ZNF239 ANXA1 BROX KIF7 MTMR6 APBA1 CLIP4 PPIL2 MTR IMPACT TYMS TSC1 SAR1A C17orf113 ANXA4 UAP1 CDK6 MAP4 CLUH TMEM50A PLS3 CNTNAP4 PPM1G WDR13 ABHD14B ZNF565 PXN NT5C2 NMD3 VPS25 EEF1G CYGB RPS11 APOA1 PPP6R1 TIMP3 CDC34 PHC3 SAMD1 SHB HSP90AB1 MYH9 PBK MYL9 DYNLT3 GFPT2 NUDT3 AMOTL2 RABEPK GMFB MAPKAPK2 PIH1D1 RALGPS2 UBA1 LXN KLC2 CLN8 ENSA CDC42EP2 WNK4 PGLS GMFG INTS6 UBE2D2 ROS1 UFC1 MDN1 PRKCD ZFYVE19 STIM2 UGP2 CKS1B NUDCD3 DDX19B NECAP1 KIAA1143 NELFA NFATC2IP RBM33 PSPH NPAT BOLA2 RAP1GDS1 ARHGDIB TBC1D13 LPAR1 PHKG2 L3HYPDH ARFGAP2 C19orf53 TPMT MYLK3 CBS
Column: CTM2-12-e1039-s004.xlsx-differential_proteins-SIRT6_upregulated_proteins
Caption: Supporting Information  Click here for additional data file

Genes (527): ACSF2 HYOU1 CTSH MYO1D STT3A COLGALT2 PECAM1 HLA-C PLSCR4 NR3C1 ERMP1 DPY30 GLA PDHA1 ULBP2 PLSCR1 COL8A1 PCYOX1L SOX11 SLCO2A1 NR2F2 SELENOM GATA2 ZDHHC6 CHP1 CD81 COX6B1 TAP1 NYNRIN SOD2 VMP1 RMND1 POGLUT3 DYNC2I1 RNASET2 COQ5 SELENOF CNPY2 MSANTD2 ING5 ROMO1 NAGA VAMP5 HSD17B10 COX7A2L SP3 COA3 ZNF800 CD55 NDUFAF6 SAP30 MTG2 SGSH ACOT13 TMEM50A MPV17L2 CDS2 HNRNPA2B1 SNRPB2 PON2 GNG11 MMRN2 LMF2 DPP4 KIF22 SPTAN1 ISG15 ETFA MTA3 PRAF2 PTBP2 TM6SF1 CTSB TECR H2AZ2 AK3 H1-2 CDYL2 GRB7 TCN2 TMEM39B ATP5MC1 GAA PLOD3 GNB2 LAMP2 ATP5F1B SEC11A ITPR3 HLA-A TMEM11 TPP1 TMEM87B SLC16A3 NDUFB5 NSUN4 NDUFC1 SACK1A CRLF1 H1-10 CAVIN2 MRPS16 LPCAT4 SDHAF2 ERP29 RECK ENG ASPH TLR4 OXCT1 KLHDC10 H3C1 MRPL30 GC PODXL NDUFA2 CPNE2 HNRNPC MAP4K2 BCAM SLC25A13 MT-ATP8 HYAL2 SLC25A5 MRPS33 NPC2 NDRG4 TLE5 EBP ICAM2 HSPE1 RHOB TXNDC12 DCD CD109 MT-CO2 HLA-B HAX1 FBL SLC12A2 PLSCR3 FKBP11 PLOD1 CD151 HIRA HEXA PRXL2A LGALS3BP DNLZ SPARC CEP295 APOD HNRNPCL1 HSDL1 MCAM VDAC3 ADGRL4 NDUFB2 SUN2 SYNJ2BP CYBC1 HSD17B12 RAP1A GNAI2 TRPV2 H4C1 BCAT2 PPIB NPC1 RDH11 P3H3 ECI1 ERLIN2 CAV1 USP18 UQCRB SNTB1 NOS3 RNF185 ZNF740 TSFM MINPP1 ATP5F1E TMEM141 PTTG1IP COLGALT1 FDFT1 F11R DHRS7 PDSS2 RCN2 INPP5A PLEK H2AX LPCAT2 RALY CCDC121 SEC61A1 CD34 AIFM1 PDIA3 NFATC2 BANF1 FAT1 ABHD16A FDX1 ACADM CTSD NOP16 MYDGF ALCAM GK3 DNAJB11 CTSA COX6C TMT1A MATR3 ALDH1A1 HSPG2 P4HA1 RAB31 NHERF2 GLG1 ATP1B3 H1-3 ITGB1 RAB11B PGRMC1 IDH2 ATAD2B RFX5 GNG12 ADGRE5 ANO10 STK17A H1-4 ATP5IF1 SPRYD4 IFITM3 COQ8A GRPEL1 CALR SPCS3 MAPK4 ELAPOR2 HSP90B1 ADCY9 IDH3A COL4A1 SEC11C ITGA10 FAM234A FAABTP MGST2 RASGRP3 HNRNPH3 ENDOD1 NIPSNAP2 CGRRF1 SCARB2 LAMC1 ESYT1 GLS PDHB TAPBP TRA2B THBD STOML2 ZDHHC20 PSMB10 H2BC18 PPIC WDR87 ERH RAB3D EFEMP1 CALU STS GBA1 ATRAID COX4I1 HEG1 KRT18 ALDH4A1 DYSF CS PRDX3 SQOR SRGN INPP5K ITGA6 ICAM1 ECSCR PLPP1 MTMR11 MANF MDH2 H2AC18 NDUFB10 CHCHD4 DPYSL5 CD9 CACNG6 LAMB1 SDCBP NID2 MX1 ATP5PD CDH13 MESD NDUFS4 ME2 B4GALT4 PCYOX1 CNIH4 UQCRH RTN2 P3H4 ALDH18A1 TIMM8A TFAM HS2ST1 SPTBN1 EOGT MRPS11 COL5A1 H1-0 JCHAIN C6orf120 TSPY4 H2BC21 CPT2 TXNDC5 H3-7 SORBS2 SLC29A1 MGME1 MRPL34 GUSB GNB1L ECM1 LAMP3 UQCRC2 COX14 DNAJC16 SHROOM4 CTSZ HPSE ADAM15 GNS PTPRG P4HA2 FKBP9 GLRX5 MRPL51 APMAP CTDSP1 LYN PAM NT5E CST8 PDIA6 ATAD2 ACO2 FADS2 SHMT2 DOLPP1 KRT81 PDIA4 CLGN HSPA12B BCAP31 OAS2 NDUFA3 CD47 DMAC2L CLU ECHS1 BST1 FSTL1 NOMO3 TMEM38B LMNB2 COXFA4 SP100 STT3B TMBIM1 SPP2 OAS3 DLST LUZP2 HLA-DPB1 GALNT4 LMNB1 UQCRC1 SLC12A4 RAP1B SMPD1 MAN2B2 ITGA5 PHF20L1 TMBIM6 MPDU1 STOM CDK5RAP3 SDF2L1 ATP5PO CD59 RHOT1 H1-1 SLC25A11 PEX14 SAP30L ATP5F1C P4HB GPD2 DNAJC3 HSPA5 ACADSB TMCO1 B2M TMX4 PTGR3 OSTC GCDH ERO1A HRG SRPRB ITGA1 CALCRL GNG5 SDF2 ATP5PF LOC102724023 IGFBP5 SLC25A24 SLITRK3 HSPD1 RPN1 REV1 KNG1 MYORG NDUFB7 SUCLG2 LIPA SHANK3 MRPL15 GGH MGARP SSBP1 MXRA8 TINAGL1 PLVAP EPHB4 MAOA HADH CRELD2 SDHB IFIT3 PBXIP1 GLB1 ECE1 FKBP7 NDUFS6 COL6A1 DLAT EFNB1 CDC50A ERLIN1 OGDH PLXND1 CANX CHCHD3 PRKCSH HNRNPA0 HEXB SPCS1 GGT5 ACAD9 CTDSPL MLEC NONO CES2 BCL7C CEMIP2 SDC2 SYPL1 SNU13 SLC20A2 H2AC21 H3-3A AFAP1L1 EPHX1 HM13 ATP1B1 OAS1 SAP18 S100A10 UQCRFS1 AK2 MELTF RNF168 SLC25A3 ABLIM1 CLEC14A PARP9 TNXB TEK MRPL21 COX5B VPS72 PPA2 NDUFB3 NDUFA8 SPCS2 KDELR1 NDUFB9 WDR76 ZNF516 CYSTM1 WWC3 HINT2 MTARC2 APOO NDUFS5 MED6 TMEM35B
Column: CTM2-12-e1039-s004.xlsx-differential_proteins-SIRT6_downregulated_proteins
Caption: Supporting Information  Click here for additional data file

Genes (76): XIRP2 TNFSF11 IL1RAPL2 MAP10 KCNK10 HLX PNPLA3 GABRG1 H4C3 OR2V1 TRPC5 PLCL1 IQGAP2 MAGED4B ERBB4 MATN4 RAB36 ZNF883 MAGED4 H4C15 FZD7 IL31RA COL11A1 BOLA2B HSP90B1 HPDL GAREM1 DERL3 INKA2 ZNF804A DAW1 FOXL2 GAL SIM2 SLC46A2 WSCD1 SNTB1 SHC3 DDIT3 TENM2 CXADR SOBP PDE6A ZNF474 GRIA2 SOX30 HSPA5 IRX3 MFAP3L ZNF497 CDCP1 SIRT6 SLC39A4 ARPP21 PDIA4 SCG2 CHRNA7 FYB1 SSTR1 VWDE KCNK12 TMEM158 MEIOB FSTL5 CLMN CLMP SHISA2 SLC22A31 IL11 PTGER2 SDF2L1 SCN9A MEIOSIN CRELD2 C1orf53 SIM1
Column: CTM2-12-e1039-s003.xlsx-differential_genes-SIRT6_upregulated_genes
Caption: lines: SIRT6‐kd, SIRT6‐kdnc, SIRT6‐oe and SIRT6‐oenc ECs to explore physiological functions of SIRT6 (Figure **S1**)  Supporting Information  Click here for additional data file

Paper: PMC9423132
